Paper: PMC6390051
Source: Rummagene, which extracts columns of genes from supplementary tables. Genes are given as human symbols even where the study used another organism, and not in the table's order.

Column: mmr-19-03-2013.nxml--Gene
Caption: for the modules described in the previous section (Fig. 4). The top 20 nodes (**Table III**)  Top 20 genes with the highest degree in the PPI networkPTPRCF2PLGTHEMIS2SERPINC1SLC27A5SLC15A3AKR1C6CD53TRIM30APTPN6GPR65SLCO1B2APOFFCGR4AIF1APOA5IFI47FGGFCGR1
Genes (15): AIF1, APOA5, APOF, CD53, F2, FCGR1A, FGG, GPR65, PLG, PTPN6, PTPRC, SERPINC1, SLC15A3, SLC27A5, THEMIS2
